Source: Rummagene, which extracts columns of genes from supplementary tables. Genes are given as human symbols even where the study used another organism, and not in the table's order.

Genes (12): CASP5 CASP3 CASP8 CASP4 CASP6 CASP14 CASP9 CASP2 CASP12 CASP1 CASP10 CASP7
Column: 41421_2025_Article_791.nxml-Table_1-Caspase

Paper: PMC12052993
